Paper: PMC5452008
Source: Rummagene, which extracts columns of genes from supplementary tables. Genes are given as human symbols even where the study used another organism, and not in the table's order.

Column: EMMM-9-816-s009.xlsx-up-regulated_genes-GeneID
Caption: four or more time points, including 30 genes up‐regulated at all analyzed time points (**Dataset EV8**)  Dataset EV8  Click here for additional data file
Genes (389): ABI3, ABLIM3, ACKR1, ADAR, ADGRG2, ADM, ADPRH, ADPRS, AEN, AGRN, AIM2, AKR1B15, AKR1C2, ALDH3A1, ANGPTL4, ANKFY1, ANKRD22, APOA4, APOBEC3A, APOBEC3F, APOBEC3G, APOL4, APOL6, ARHGEF3, ASCL1, ATF3, ATP13A2, AVPR1A, BAK1, BATF2, BATF3, BCL2L14, BLVRA, BMAL1, BST2, BTC, C1QB, C1QC, C3AR1, C4B, C5AR1, CABYR, CADPS2, CALHM6, CASP1, CCDC194, CCDC71L, CCL2, CCL8, CCND3, CCR1, CD274, CD300C, CD300E, CD38, CD68, CD69, CD80, CD86, CFAP263, CGAS, CIDEC, CIMAP1B, CISH, CLDN2, CLEC2B, CMPK2, CMTR1, CNP, CRELD2, CRP, CSF1, CSRNP1, CXCL10, CXCL11, DCP1A, DDX60, DDX60L, DENND5A, DHX37, DHX58, DTX3L, DUSP5, DUSP8, DYNLT1, EHD4, EIF2AK2, ENDOD1, EPSTI1, ESPNL, ETV7, F2RL2, FANCA, FANCE, FBXO39, FBXO6, FCER1G, FCGR1A, FCGR2A, FCGR3A, FCGR3B, FCN3, FFAR2, FGF23, FGL1, FPR1, FPR3, FUT4, G6PC1, GBP1, GBP3, GBP4, GBP5, GDF15, GIMAP4, GIMAP6, GJA4, GMPR, GNB4, GNGT2, GOLM1, GPATCH4, GPBAR1, GPR37, GPX2, GTPBP1, GTPBP2, GZMB, H1-2, H2AC11, H2AC6, H2AC8, H2BC11, H2BC18, H2BC5, H2BC8, H3C10, H3C4, HAVCR2, HCK, HDX, HELZ2, HERC5, HERC6, HESX1, HLA-E, HM13, HPS5, HPSE, HSH2D, HSP90B1, HSPD1, HYOU1, IDO1, IFI16, IFI27, IFI30, IFI35, IFI44, IFI44L, IFI6, IFIH1, IFIT1, IFIT2, IFIT3, IFIT5, IFITM1, IFITM2, IFITM3, IKBKG, IL15RA, IL18BP, IL18R1, IL1RN, IL32, IL4I1, IPO4, IRF1, IRF7, IRF9, ISG15, ISG20, ITPRIP, JADE2, JUN, KIAA1217, KIF19, KLF11, KNDC1, KPNA2, LAMP3, LAP3, LBP, LENG9, LGALS3BP, LGALS9, LILRA5, LILRB1, LILRB2, LILRB4, LMO2, LRG1, LYN, MAB21L2, MARCHF1, MASTL, MDK, MEFV, MLKL, MNDA, MOV10, MS4A4A, MSR1, MX1, MX2, MYC, MYD88, MYH4, N4BP1, NAPA, NAT8, NCF1, NCOA7, NEXN, NFIL3, NKD1, NKX3-1, NLRC5, NMI, NNMT, NOD2, NOL6, NRN1, NRXN2, NT5C3A, NUB1, NUCB2, OAS1, OAS2, OAS3, OASL, ORM1, P2RY6, P4HA2, PAPPA2, PARP10, PARP12, PARP14, PARP9, PCDHGB2, PCDHGB4, PDCD1LG2, PDE1B, PDIA4, PFKFB4, PLA1A, PLA2G2A, PLAAT4, PLAC8, PLEK2, PLEKHA4, PLSCR1, PML, PNPT1, POLA2, PPM1K, PRF1, PRIM1, PRKCE, PRKD2, PROCR, PSMB8, PSMB9, PXK, PYCARD, PYCR1, RABGAP1L, RANBP3L, RBM43, RET, RFPL1, RGS1, RIGI, RNF19B, RNF213, RPS6KL1, RRP12, RRS1, RSAD2, RTP4, RXRG, S100A11, S100A8, S100A9, SAA1, SAA2, SAMD9, SAMD9L, SAMHD1, SCIMP, SECTM1, SELL, SEMA3F, SHISA5, SIGLEC1, SIGLEC10, SIGLEC14, SIRPB1, SLC12A8, SLC15A3, SLC25A19, SLC25A28, SLC25A30, SLC37A1, SLC3A2, SLC6A9, SLCO4A1, SLFN12, SLFN5, SMCHD1, SMPD3, SOCS1, SOCS3, SP100, SP110, SP140, SPIC, SRGN, SRXN1, STAP1, STAT1, STAT2, STON2, STX11, TAP1, TAP2, TASL, TDRD7, TENT5A, TFEC, TGM2, THBD, THEMIS2, THSD1, TIMD4, TIMP1, TLR2, TLR3, TLR7, TMEM140, TMEM150B, TMEM171, TMEM229B, TMEM62, TMIGD3, TNFSF10, TNFSF13B, TRAFD1, TRANK1, TREX1, TRIM14, TRIM21, TRIM22, TRIM25, TRIM34, TRIM38, TRIM5, TRIM69, TSLP, TWNK, TXNRD1, TYMP, UBA7, UBE2L6, UBQLNL, UNC93B1, URB2, USP18, VSIG10L, WARS1, WNT11, XAF1, YEATS2, ZBP1, ZC3HAV1, ZCCHC2, ZNF107, ZNF366, ZNFX1

Column: EMMM-9-816-s009.xlsx-up-regulated_genes-GeneName
Caption: four or more time points, including 30 genes up‐regulated at all analyzed time points (**Dataset EV8**)  Dataset EV8  Click here for additional data file
Genes (387): ABI3, ABLIM3, ACKR1, ADAR, ADGRG2, ADM, ADPRH, ADPRS, AEN, AGRN, AIM2, AKR1B15, AKR1C2, ALDH3A1, ANGPTL4, ANKFY1, ANKRD22, APOA4, APOBEC3A, APOBEC3F, APOBEC3G, APOL4, APOL6, ARHGEF3, ASCL1, ATF3, ATP13A2, AVPR1A, BAK1, BATF2, BATF3, BCL2L14, BLVRA, BMAL1, BST2, BTC, C1QB, C1QC, C3AR1, C4B, C5AR1, CABYR, CADPS2, CALHM6, CASP1, CCDC71L, CCL2, CCL8, CCND3, CCR1, CD274, CD300C, CD300E, CD38, CD68, CD69, CD80, CD86, CFAP263, CGAS, CIDEC, CIMAP1B, CISH, CLDN2, CLEC2B, CMPK2, CMTR1, CNP, CRELD2, CRP, CSF1, CSRNP1, CXCL10, CXCL11, DCP1A, DDX60, DDX60L, DENND5A, DHX37, DHX58, DTX3L, DUSP5, DUSP8, DYNLT1, EHD4, EIF2AK2, ENDOD1, EPSTI1, ESPNL, ETV7, F2RL2, FANCA, FANCE, FBXO39, FBXO6, FCER1G, FCGR1A, FCGR2A, FCGR3A, FCGR3B, FCN3, FFAR2, FGF23, FGL1, FPR1, FPR3, FUT4, G6PC1, GBP1, GBP3, GBP4, GBP5, GDF15, GIMAP4, GIMAP6, GJA4, GMPR, GNB4, GNGT2, GOLM1, GPATCH4, GPBAR1, GPR37, GPX2, GTPBP1, GTPBP2, GZMB, H1-2, H2AC11, H2AC6, H2AC8, H2BC11, H2BC18, H2BC5, H3C10, H3C4, HAVCR2, HCK, HDX, HELZ2, HERC5, HERC6, HESX1, HLA-E, HM13, HPS5, HPSE, HSH2D, HSP90B1, HSPD1, HYOU1, IDO1, IFI16, IFI27, IFI30, IFI35, IFI44, IFI44L, IFI6, IFIH1, IFIT1, IFIT2, IFIT3, IFIT5, IFITM1, IFITM2, IFITM3, IKBKG, IL15RA, IL18BP, IL18R1, IL1RN, IL32, IL4I1, IPO4, IRF1, IRF7, IRF9, ISG15, ISG20, ITPRIP, JADE2, JUN, KIAA1217, KIF19, KLF11, KNDC1, KPNA2, LAMP3, LAP3, LBP, LENG9, LGALS3BP, LGALS9, LILRA5, LILRB1, LILRB2, LILRB4, LMO2, LRG1, LYN, MAB21L2, MASTL, MDK, MEFV, MLKL, MNDA, MOV10, MS4A4A, MSR1, MX1, MX2, MYC, MYD88, MYH4, N4BP1, NAPA, NAT8, NCF1, NCOA7, NEXN, NFIL3, NKD1, NKX3-1, NLRC5, NMI, NNMT, NOD2, NOL6, NRN1, NRXN2, NT5C3A, NUB1, NUCB2, OAS1, OAS2, OAS3, OASL, ORM1, P2RY6, P4HA2, PAPPA2, PARP10, PARP12, PARP14, PARP9, PCDHGB2, PCDHGB4, PDCD1LG2, PDE1B, PDIA4, PFKFB4, PLA1A, PLA2G2A, PLAAT4, PLAC8, PLEK2, PLEKHA4, PLSCR1, PML, PNPT1, POLA2, PPM1K, PRF1, PRIM1, PRKCE, PRKD2, PROCR, PSMB8, PSMB9, PXK, PYCARD, PYCR1, RABGAP1L, RANBP3L, RBM43, RET, RFPL1, RGS1, RIGI, RNF19B, RNF213, RPS6KL1, RRP12, RRS1, RSAD2, RTP4, RXRG, S100A11, S100A8, S100A9, SAA1, SAA2, SAMD9, SAMD9L, SAMHD1, SCIMP, SCO2, SECTM1, SELL, SEMA3F, SHISA5, SIGLEC1, SIGLEC10, SIGLEC14, SIRPB1, SLC12A8, SLC15A3, SLC25A19, SLC25A28, SLC25A30, SLC37A1, SLC3A2, SLC6A9, SLCO4A1, SLFN12, SLFN5, SMCHD1, SMPD3, SOCS1, SOCS3, SOD2, SP100, SP110, SP140, SPIC, SRGN, SRXN1, STAP1, STAT1, STAT2, STON2, STX11, TAP1, TAP2, TASL, TDRD7, TENT5A, TFEC, TGM2, THBD, THEMIS2, THSD1, TIMD4, TIMP1, TLR2, TLR3, TLR7, TMEM140, TMEM150B, TMEM171, TMEM229B, TMEM62, TMIGD3, TNFSF10, TNFSF13B, TRAFD1, TRANK1, TREX1, TRIM14, TRIM21, TRIM22, TRIM25, TRIM34, TRIM38, TRIM5, TRIM69, TSLP, TXNRD1, TYMP, UBA7, UBE2L6, UBQLNL, UNC93B1, URB2, USP18, VSIG10L, WARS1, WNT11, XAF1, YEATS2, ZBP1, ZC3HAV1, ZCCHC2, ZNF107, ZNF366, ZNFX1

Column: EMMM-9-816-s009.xlsx-down-regulated_genes-GeneName
Caption: four or more time points, including 30 genes up‐regulated at all analyzed time points (**Dataset EV8**)  Dataset EV8  Click here for additional data file
Genes (146): ABCA10, ACE2, ACO1, ACSF2, ACSM1, ACSS2, ADH1C, ADORA3, AFP, AKR7L, ALDOB, ALLC, AMY2B, ANGPTL8, ANXA13, ART5, ASB9, ASCL1, ATPSCKMT, BBOX1, BDH2, C11orf97, C19orf18, C9orf152, CA14, CAPN12, CCL24, CCN2, CCNB1IP1, CD163L1, CD1C, CD1E, CDC45, CDR2L, CIART, CMTM4, CTSK, CXCL9, CYP1A1, CYP2C19, CYS1, DAO, DBP, DDIT4, DDTL, DEFB1, DEPDC1B, DIPK1B, DPEP2, DYNLT5, ELN, ENO3, ENPP3, EVPL, FABP3, FADS1, FAM151A, FASN, FCER1A, FDPS, FUT2, GCK, GDPD4, GGTA1, GNMT, GPAM, GUCA2B, HBA2, HEPACAM, HHLA2, HMGCS1, HOGA1, HSD17B14, ID4, IER5L, ITGB6, IYD, IZUMO4, KIF12, KLRB1, LFNG, LGSN, LIPH, LRRC17, LRRC25, LSS, MEP1B, MROH7, MUC13, MUCL3, MVD, NCAM2, NEBL, NOS3, NPW, OXER1, PACRG, PDK3, PDZK1IP1, PEG10, PER1, PER3, PKHD1, PLCH2, PNPLA7, PPP1R1C, PRSS8, RAB26, RASEF, RDH12, RFLNB, S100A14, SCD, SCG5, SERPINA5, SERPINE1, SHD, SLC16A11, SLC30A2, SLC5A12, SLC5A9, SLCO1A2, SMOX, SNORC, SQLE, SRD5A2, SULT1E1, SYT8, TEKTIP1, TENM1, TERB2, THRSP, TLE2, TM7SF2, TMA7, TMC4, TMEM178A, TSPAN8, TTC36, UNC93A, UPB1, UPP2, UROC1, VPS37D, VSNL1, VSTM2L

Column: EMMM-9-816-s011.xlsx-putative_antiviral_effectors-GeneID
Caption: and Methods. We analyzed the expression of these genes in our samples (Fig 7, **Dataset EV10**)  Dataset EV10  Click here for additional data file
Genes (108): ADAMDEC1, ADAR, AIM2, ALDH1A1, APOL2, ARG2, B2M, BATF2, BCL2L14, BLVRA, CASP7, CCL19, CCL2, CCL5, CCL8, CEBPD, COXFA4L3, CREB3L3, CRP, CXCL9, CYP1B1, DDIT4, DEFB1, DEPP1, DYNLT1, EIF2AK2, FBXO6, FNDC4, GBP1, GBP2, GCH1, GK, GPAT3, GTPBP2, GZMB, HES4, HLA-E, HPSE, HSH2D, IFI27, IFI30, IFI35, IFI44L, IFI6, IFIH1, IFIT1, IFIT3, IFIT5, IFITM1, IFITM3, IFNGR1, IGFBP2, IMPA2, IRF1, IRF2, IRF7, IRF9, ISG15, ISG20, JUNB, LAP3, LGALS3, LGMN, LRG1, MAB21L2, MAFB, MAP3K14, MAX, MCUB, MKX, MT1F, MT1H, MT1M, MT1X, MTHFD2L, MX1, MYD88, NCF1, NOD2, NOS2, NRN1, NT5C3A, OAS1, OAS2, OAS3, OASL, PDGFRL, PDK1, PFKFB3, PLSCR1, PNRC1, RIGI, RSAD2, SERPINE1, SIRPA, SLC1A1, SLC25A28, SLFN5, SSBP3, STEAP4, TLR3, TNFAIP6, TNFSF10, TRIM14, TYMP, UPP2, USP18, VAMP5

Column: EMMM-9-816-s011.xlsx-putative_antiviral_effectors-GeneName
Caption: and Methods. We analyzed the expression of these genes in our samples (Fig 7, **Dataset EV10**)  Dataset EV10  Click here for additional data file
Genes (107): ADAMDEC1, ADAR, AIM2, ALDH1A1, APOL2, ARG2, B2M, BATF2, BCL2L14, BLVRA, CASP7, CCL19, CCL2, CCL5, CCL8, CEBPD, COXFA4L3, CREB3L3, CRP, CXCL9, CYP1B1, DDIT4, DEFB1, DEPP1, DYNLT1, EIF2AK2, FBXO6, FNDC4, GBP1, GBP2, GCH1, GK, GTPBP2, GZMB, HES4, HLA-E, HPSE, HSH2D, IFI27, IFI30, IFI35, IFI44L, IFI6, IFIH1, IFIT1, IFIT3, IFIT5, IFITM1, IFITM3, IFNGR1, IGFBP2, IMPA2, IRF1, IRF2, IRF7, IRF9, ISG15, ISG20, JUNB, LAP3, LGALS3, LGMN, LRG1, MAB21L2, MAFB, MAP3K14, MAX, MCUB, MKX, MT1F, MT1H, MT1M, MT1X, MTHFD2L, MX1, MYD88, NCF1, NOD2, NOS2, NRN1, NT5C3A, OAS1, OAS2, OAS3, OASL, PDGFRL, PDK1, PFKFB3, PLSCR1, PNRC1, RIGI, RSAD2, SERPINE1, SIRPA, SLC1A1, SLC25A28, SLFN5, SSBP3, STEAP4, TLR3, TNFAIP6, TNFSF10, TRIM14, TYMP, UPP2, USP18, VAMP5

Column: EMMM-9-816-s006.xlsx-HCV_infection_Huh7_-_liver-EnsemblID
Caption: 48 (6.9%) were differentially expressed between control and CHC high‐ISG samples (FDR < 0.1, **Dataset EV5**)  Dataset EV5  Click here for additional data file
Genes (693): A1BG, AADAC, AARS1, ABCA5, ABCC3, ACE2, ACHE, ACSM2B, ACSS2, ADAMTS6, ADH5, ADRA2C, AFM, AFP, AGBL4, AGFG1, AGXT, AGXT2, AHR, AJUBA, AK4, AKR1D1, ALB, ALDH3B2, ALDH6A1, ALDH7A1, AMBP, AMBRA1, AMIGO1, AMMECR1L, AMOTL2, ANGPTL3, ANGPTL8, ANKRD1, ANKRD22, ANTXR2, ANXA1, ANXA3, APOA1, APOA4, APOC3, APOH, AREG, ARG1, ARHGAP30, ARHGAP32, ARHGAP45, ARHGEF2, ARL8B, ARMCX1, ARVCF, ASAH1, ASB9, ASGR1, ASIC1, ASNS, ATOSA, ATP6V1C1, ATP6V1D, ATXN2L, AURKB, B2M, BACH1, BACH2, BAG1, BAMBI, BATF, BCAM, BCAR1, BCL3, BEST1, BEX1, BEX2, BHLHE41, BIK, BIRC3, BMAL1, BMF, BMP2, BTN2A2, C1orf115, C1orf21, C1orf54, C8A, CA5A, CAB39, CABLES1, CABP1, CACNA1D, CAMK2N2, CAPN2, CARD10, CARD9, CARS1, CARTPT, CASP4, CAT, CCDC68, CCDC74B, CCL20, CCL4, CCN1, CCN2, CD151, CD160, CD200, CD68, CDC14B, CDC42SE1, CDCA7, CDKN1C, CEBPD, CEMIP2, CEP55, CEP95, CFB, CFH, CFHR3, CFI, CGA, CHAF1B, CHIC2, CHKA, CHMP4C, CHST15, CLCN7, CLDN1, CLGN, CLIP1, CLIP4, CLK4, CLTRN, CNKSR3, CNN1, CNST, CP, CPEB4, CREB3L4, CREB5, CREBRF, CRELD1, CRIM1, CRX, CSRNP1, CTH, CTSF, CX3CL1, CXCL2, CXCL3, CXCL8, CYB5A, CYP1A1, DAAM1, DAB2, DAGLA, DAPK3, DDC, DDIT3, DDIT4, DENND5A, DGAT1, DGAT2, DHRS2, DHX32, DIAPH2, DKK1, DKKL1, DLC1, DNAJB2, DNAJB5, DNAJC1, DOK5, DRD4, DSTN, DTX3, DUSP1, DUSP8, DYRK1A, E2F8, ECE2, EDN1, EFL1, EGLN1, EGLN2, EGR1, EIF1, EIF4EBP1, ELF3, ENC1, ENO3, EPHA2, EPHX1, EPPK1, ERF, ERP27, ERRFI1, ETS2, EXD1, F12, F7, FABP1, FAM135A, FAM53C, FBLN1, FBXO4, FGA, FIBCD1, FILIP1L, FKBP10, FLCN, FLNC, FLRT3, FMNL3, FOS, FOXO1, FST, FSTL3, FTCD, FTH1, FUT1, FUT5, FZD5, G0S2, G6PC2, GABRB1, GADD45A, GADD45B, GADD45G, GAL, GAMT, GARS1, GATM, GBGT1, GBP2, GC, GCM2, GCNT3, GDF15, GINS2, GLI1, GLRA1, GLRB, GLYCTK, GNG8, GNPAT, GNPDA1, GP1BB, GPAM, GPT2, GPX2, GRPEL2, GSN, GUCA1B, GULP1, GZMK, H1-0, H2AX, H4C14, H4C6, HABP4, HAL, HAMP, HAO1, HBP1, HCFC2, HCN2, HDAC5, HECA, HELQ, HERPUD1, HERPUD2, HES1, HEXB, HFE, HIVEP2, HLA-DQB1, HMGN5, HMOX1, HNF4A, HOOK2, HOXB7, HOXB8, HP, HPGD, HPR, HPS1, HRK, HS3ST3A1, HSD17B2, HSD3B1, HSPBAP1, HTRA3, HYI, ICAM1, ID1, ID3, ID4, IDO2, IER2, IER3, IFI30, IFIT1, IFNA17, IFRD1, IGFALS, IGFBP1, IGFBP3, IGSF1, IL23A, IL32, ILDR1, INHBA, INPP1, ISG15, ISG20, ITGAV, ITIH1, ITIH2, JDP2, JMY, JUN, JUNB, KAT14, KCMF1, KCNH8, KDM3A, KDM5B, KIF20A, KLF10, KLF11, KLF2, KLF6, KLF9, KLHL21, KLHL22, KLHL5, KLRC1, KLRC2, KNG1, KRT18, KRT23, KRT86, KRTAP9-4, LAMA3, LAMB1, LARP6, LATS2, LEAP2, LEFTY1, LGALS8, LGI2, LMCD1, LMNA, LNX2, LONP1, LRP8, LRRC49, LTBP1, LY75, MAD2L1, MAFF, MAFK, MAGEA3, MAGEB4, MAP1LC3B, MAP2K6, MAP3K10, MBL2, MCL1, MCM4, MCM6, MED18, METRNL, MEX3C, MGAT4B, MGST3, MICAL2, MITD1, MKI67, MLLT11, MMP19, MMP23B, MOGAT1, MOSPD1, MPP1, MRAS, MRTFA, MSANTD3, MT1E, MT1G, MT1H, MT1M, MT1X, MT2A, MTARC1, MTHFD2, MTMR3, MUC15, MX1, MXD1, MYC, MYCBP, MYCN, MYH13, MYH2, MYH4, MYOF, NABP1, NAMPT, NAT8, NCF2, NDRG4, NEDD4L, NEDD9, NEU1, NFE2L2, NFIL3, NFKBIA, NFKBIE, NKAIN2, NKIRAS1, NKX3-2, NMI, NOSTRIN, NPPB, NR0B2, NR1D2, NR3C1, NR4A1, NR4A2, NREP, NSD2, NTN4, NUAK1, NUDT11, ODAD4, OGT, OLFML3, OPTN, OSTM1, OXTR, PALLD, PAPLN, PAPSS2, PAWR, PBK, PCBP4, PCDH20, PCK2, PDGFRA, PDIK1L, PDLIM3, PEPD, PHGDH, PHLDA1, PHLDA2, PIF1, PIGZ, PIK3C2G, PIM1, PIM3, PIMREG, PIP5K1C, PKD2L1, PKIB, PLA1A, PLAAT3, PLCB3, PLEKHG3, PLG, PLIN2, PLK2, PLPPR1, PLXND1, PMAIP1, PNMA3, PNRC1, POGLUT3, POU5F2, PPARGC1A, PPP1R15A, PPP1R1A, PPP1R3B, PRADC1, PRDM13, PRNP, PROC, PROCA1, PROSER2, PRR15L, PRSS23, PSAT1, PTGR1, PTMS, PTP4A1, PTPDC1, PTPN11, PTPN14, PTPN21, PTPRB, PTPRH, RAB11FIP4, RAB17, RAB21, RAB25, RAB27A, RAB32, RAB9A, RAD51AP1, RASD1, RASSF9, RB1CC1, RBP1, RBP2, RCN1, REEP6, RELB, RETREG1, RGS3, RHBDF1, RHBDF2, RHOC, RHOU, RIPK2, RND3, RNF11, RNF19A, ROR1, RORA, RPLP1, RPP25, RRAGC, RRAGD, RRM2, S100A6, S100A8, S100P, SALL4, SARS1, SAT2, SCN1A, SCN9A, SCRN1, SEC31B, SELENOM, SEMA3B, SERPINC1, SERPINF2, SESN2, SGMS1, SH2B3, SH3BGR, SH3TC1, SIK1, SIRT1, SKIL, SKP2, SLC12A4, SLC13A5, SLC17A2, SLC22A15, SLC24A2, SLC25A18, SLC25A21, SLC25A25, SLC25A41, SLC26A11, SLC26A3, SLC26A7, SLC27A2, SLC2A4RG, SLC31A2, SLC38A2, SLC38A3, SLC3A2, SLC43A1, SLC6A14, SLC6A4, SLC9D1, SLCO1B3, SLK, SMAD7, SMAD9, SMG1, SMIM29, SMOX, SMTN, SNAPC1, SNRNP25, SOCS2, SOCS3, SPAG5, SPC25, SPIRE1, SPON2, SPP1, SPX, SQSTM1, SRC, SSUH2, ST8SIA5, STAG1, STC2, STX3, SUCO, SULT1C2, SVOPL, SWAP70, SYBU, SYS1, TACC2, TAF1D, TAPT1, TARDBP, TARS1, TBC1D22B, TBC1D9, TBL3, TBX2, TBX3, TCAF1, TCEAL7, TCIM, TEKT5, TESC, TF, TFF2, TFPI, TGFBI, TGIF2, THSD4, TIPARP, TIPE1, TLE1, TM2D2, TM4SF4, TMED9, TMEFF1, TMEM140, TMEM267, TNFAIP1, TNFAIP2, TNFAIP3, TNFRSF12A, TNFRSF14, TNFRSF9, TNFSF14, TOP2A, TP53BP2, TP53INP1, TRIB3, TRIM8, TRIP6, TSLIG2, TSPAN8, TSPYL6, TTC21A, TUBB1, TUBB3, TUFT1, TXNIP, TYMS, UAP1L1, UBD, UHRF1, UNC5B, UNG, USP32, VASN, VAT1, VGF, VIM, VLDLR, VPS18, VPS26C, VSNL1, WDR17, WDR7, WDSUB1, WSB2, WWC1, WWC2, YPEL1, ZBTB20, ZER1, ZFP36L1, ZNF114, ZNF165, ZNF177, ZNF319, ZNF438, ZNF711, ZNF791

Column: EMMM-9-816-s006.xlsx-HCV_infection_Huh7_-_liver-GeneName
Caption: 48 (6.9%) were differentially expressed between control and CHC high‐ISG samples (FDR < 0.1, **Dataset EV5**)  Dataset EV5  Click here for additional data file
Genes (690): A1BG, AADAC, AARS1, ABCA5, ABCC3, ACE2, ACHE, ACSM2B, ACSS2, ADAMTS6, ADH5, ADRA2C, AFM, AFP, AGBL4, AGFG1, AGXT, AGXT2, AHR, AJUBA, AK4, AKR1D1, ALB, ALDH3B2, ALDH6A1, ALDH7A1, AMBP, AMBRA1, AMIGO1, AMMECR1L, AMOTL2, ANGPTL3, ANGPTL8, ANKRD1, ANKRD22, ANTXR2, ANXA1, ANXA3, APOA1, APOA4, APOC3, APOH, AREG, ARG1, ARHGAP30, ARHGAP32, ARHGAP45, ARHGEF2, ARL8B, ARMCX1, ARVCF, ASAH1, ASB9, ASGR1, ASIC1, ASNS, ATOSA, ATP6V1C1, ATP6V1D, ATXN2L, AURKB, B2M, BACH1, BACH2, BAG1, BAMBI, BATF, BCAM, BCAR1, BCL3, BEST1, BEX1, BEX2, BHLHE41, BIK, BIRC3, BMAL1, BMF, BMP2, BORCS8-MEF2B, BTN2A2, C1orf115, C1orf21, C1orf54, C8A, CA5A, CAB39, CABLES1, CABP1, CACNA1D, CAMK2N2, CAPN2, CARD10, CARD9, CARS1, CARTPT, CASP4, CAT, CCDC68, CCDC74B, CCL20, CCL4, CCN1, CCN2, CD151, CD160, CD200, CD68, CDC14B, CDC42SE1, CDCA7, CDKN1C, CEBPD, CEMIP2, CEP55, CEP95, CFB, CFH, CFHR3, CFI, CGA, CHAF1B, CHIC2, CHKA, CHMP4C, CHST15, CLCN7, CLDN1, CLGN, CLIP1, CLIP4, CLK4, CLTRN, CNKSR3, CNN1, CNST, CP, CPEB4, CREB3L4, CREB5, CREBRF, CRELD1, CRIM1, CRX, CSRNP1, CTH, CTSF, CX3CL1, CXCL2, CXCL3, CXCL8, CYB5A, CYP1A1, DAAM1, DAB2, DAGLA, DAPK3, DDC, DDIT3, DDIT4, DENND5A, DGAT1, DGAT2, DHRS2, DHX32, DIAPH2, DKK1, DKKL1, DLC1, DNAJB2, DNAJB5, DNAJC1, DOK5, DRD4, DSTN, DTX3, DUSP1, DUSP8, DYRK1A, E2F8, ECE2, EDN1, EGLN1, EGLN2, EGR1, EIF1, EIF4EBP1, ELF3, ENC1, ENO3, EPHA2, EPHX1, EPPK1, ERF, ERP27, ERRFI1, ETS2, EXD1, F12, F7, FABP1, FAM135A, FAM53C, FBLN1, FBXO4, FGA, FIBCD1, FILIP1L, FKBP10, FLCN, FLNC, FLRT3, FMNL3, FOS, FOXO1, FST, FSTL3, FTCD, FTH1, FUT1, FUT5, FZD5, G0S2, G6PC2, GABRB1, GADD45A, GADD45B, GADD45G, GAL, GAMT, GATM, GBGT1, GBP2, GC, GCM2, GCNT3, GDF15, GINS2, GLI1, GLRA1, GLRB, GLYCTK, GNG8, GNPAT, GNPDA1, GP1BB, GPAM, GPT2, GPX2, GRPEL2, GSN, GUCA1B, GULP1, GZMK, H1-0, H2AC18, H2AX, H4C14, H4C6, HABP4, HAL, HAMP, HAO1, HBP1, HCFC2, HCN2, HDAC5, HECA, HELQ, HERPUD1, HERPUD2, HES1, HEXB, HFE, HIVEP2, HLA-DQB1, HMGN5, HMOX1, HNF4A, HOOK2, HOXB7, HOXB8, HP, HPGD, HPR, HPS1, HRK, HS3ST3A1, HSD17B2, HSD3B1, HSPBAP1, HTRA3, HYI, ICAM1, ID1, ID3, ID4, IDO2, IER2, IER3, IFI30, IFIT1, IFNA17, IFRD1, IGFALS, IGFBP1, IGFBP3, IGSF1, IL23A, IL32, ILDR1, INHBA, INPP1, ISG15, ISG20, ITGAV, ITIH1, ITIH2, JDP2, JMY, JUN, JUNB, KCMF1, KCNH8, KDM3A, KDM5B, KIF20A, KLF10, KLF11, KLF2, KLF6, KLF9, KLHL21, KLHL22, KLHL5, KLRC1, KLRC2, KNG1, KRT18, KRT23, KRT86, KRTAP9-4, LAMA3, LAMB1, LARP6, LATS2, LEAP2, LEFTY1, LGALS8, LGI2, LMCD1, LMNA, LNX2, LONP1, LRP8, LRRC49, LTBP1, LY75, MAD2L1, MAFF, MAFK, MAGEA3, MAGEB4, MAP1LC3B, MAP2K6, MAP3K10, MBL2, MCL1, MCM4, MCM6, MED18, METRNL, MEX3C, MGAT4B, MGST3, MICAL2, MITD1, MKI67, MLLT11, MMP19, MMP23B, MOGAT1, MOSPD1, MPP1, MRAS, MRTFA, MSANTD3, MT1E, MT1G, MT1H, MT1M, MT1X, MT2A, MTHFD2, MTMR3, MUC15, MX1, MXD1, MYC, MYCBP, MYCN, MYH13, MYH2, MYH4, MYOF, NABP1, NAMPT, NAT8, NCF2, NDRG4, NEDD4L, NEDD9, NEU1, NFE2L2, NFIL3, NFKBIA, NFKBIE, NKAIN2, NKIRAS1, NKX3-2, NMI, NOSTRIN, NPPB, NR0B2, NR1D2, NR3C1, NR4A1, NR4A2, NREP, NSD2, NTN4, NUAK1, NUDT11, ODAD4, OGT, OLFML3, OPTN, OSTM1, OXTR, PALLD, PAPLN, PAPSS2, PAWR, PBK, PCBP4, PCDH20, PCK2, PDGFRA, PDIK1L, PDLIM3, PEPD, PHGDH, PHLDA1, PHLDA2, PIF1, PIGZ, PIK3C2G, PIM1, PIM3, PIMREG, PIP5K1C, PKD2L1, PKIB, PLA1A, PLAAT3, PLCB3, PLEKHG3, PLG, PLIN2, PLK2, PLXND1, PMAIP1, PNMA3, PNRC1, POGLUT3, POU5F2, PPARGC1A, PPP1R15A, PPP1R1A, PPP1R3B, PRADC1, PRDM13, PRNP, PROC, PROCA1, PROSER2, PRR15L, PRSS23, PSAT1, PTGR1, PTMS, PTP4A1, PTPDC1, PTPN11, PTPN14, PTPN21, PTPRB, PTPRH, RAB11FIP4, RAB17, RAB21, RAB25, RAB27A, RAB32, RAB9A, RAD51AP1, RASD1, RASSF9, RB1CC1, RBP1, RBP2, RCN1, REEP6, RELB, RETREG1, RGS3, RHBDF1, RHBDF2, RHOC, RHOU, RIPK2, RND3, RNF11, RNF19A, ROR1, RORA, RPLP1, RPP25, RRAGC, RRAGD, RRM2, S100A6, S100A8, S100P, SALL4, SAT2, SCN1A, SCN9A, SCRN1, SEC31B, SELENOM, SEMA3B, SERPINC1, SERPINF2, SESN2, SGMS1, SH2B3, SH3BGR, SH3TC1, SIK1, SIRT1, SKIL, SKP2, SLC12A4, SLC13A5, SLC17A2, SLC22A15, SLC24A2, SLC25A18, SLC25A21, SLC25A25, SLC25A41, SLC26A11, SLC26A3, SLC26A7, SLC27A2, SLC2A4RG, SLC31A2, SLC38A2, SLC38A3, SLC3A2, SLC43A1, SLC6A14, SLC6A4, SLC9D1, SLCO1B3, SLK, SMAD7, SMAD9, SMG1, SMIM29, SMOX, SMTN, SNAPC1, SNRNP25, SOCS2, SOCS3, SOD2, SPAG5, SPC25, SPIRE1, SPON2, SPP1, SPX, SQSTM1, SRC, SSUH2, ST8SIA5, STAG1, STC2, STX3, SUCO, SULT1C2, SVOPL, SWAP70, SYBU, SYS1, TACC2, TAF1D, TAPT1, TARDBP, TARS1, TBC1D22B, TBC1D9, TBL3, TBX2, TBX3, TCAF1, TCEAL7, TCIM, TEKT5, TESC, TF, TFF2, TFPI, TGFBI, TGIF2, THSD4, TIPARP, TIPE1, TLE1, TM2D2, TM4SF4, TMED9, TMEFF1, TMEM140, TMEM267, TNFAIP1, TNFAIP2, TNFAIP3, TNFRSF12A, TNFRSF14, TNFRSF9, TNFSF14, TOP2A, TP53BP2, TP53INP1, TRIB3, TRIM8, TRIP6, TSLIG2, TSPAN8, TSPYL6, TTC21A, TUBB1, TUBB3, TUFT1, TXNIP, TYMS, UAP1L1, UBD, UHRF1, UNC5B, UNG, USP32, VASN, VAT1, VGF, VIM, VLDLR, VPS18, VPS26C, VSNL1, WDR17, WDR7, WDSUB1, WSB2, WWC1, WWC2, YPEL1, ZBTB20, ZER1, ZFP36L1, ZNF114, ZNF165, ZNF177, ZNF319, ZNF438, ZNF711, ZNF791
